Paper: PMC10968906
Source: Rummagene, which extracts columns of genes from supplementary tables. Genes are given as human symbols even where the study used another organism, and not in the table's order.

Column: cimb-46-00117.nxml-Table_5-Unnamed_1
Genes (12): AR, CCND1, CLU, FDPS, HSPB1, OXTR, PDGFRB, PGF, PIM3, PRKACA, SCNN1A, SPP1
